Gene lists read by software from the paper's tables and supplementary files (Rummagene). Names were converted to human gene symbols, whatever the organism studied; row order is not kept.

Genes (564): ABCB10 ABCC12 ABCC6 ABCD4 ABHD17A ACTR3B ACVR1C ADARB1 ADGRF5 ADGRG1 AFF3 AGAP1 AGR3 AGT AHRR ALOX5 AMY1A AMY1B AMY2A AMY2B ANAPC1 ANGPTL5 ANKRD30A ANKRD30BL ANKRD40CL ANXA8L1 APEH APOE APOL1 APPBP2 AQP12B AQP7 AR AREG ARHGAP11A ARHGAP11B ARHGAP15 ARHGAP42 ARHGEF35 ARHGEF5 ARL17A ASPM ATP9B BAZ2A BMPR1A BOLA2 BOLL BTNL2 C20orf203 C2orf78 CAPN1 CAPN10 CASP12 CATSPER2 CCDC127 CCDC74B CCKAR CCL18 CCL23 CCL4L1 CCT8L2 CCZ1B CD24 CD33 CD44 CD8B CD96 CDH12 CDK5RAP2 CELSR2 CEP170 CFAP251 CFAP99 CFC1 CFC1B CHRFAM7A CHRM3 CHRNA7 CLEC10A CLTCL1 CNTNAP2 COMMD4 COPS7B CORO1A CRHR1 CROCC CSAG1 CSH2 CSPG4 CT45A1 CT45A2 CT45A3 CTAGE15 CXorf49B CYP3A5 DDR2 DDX11 DDX54 DEFA1B DEFA3 DEFA4 DEFA5 DEFA6 DEFB103B DEFB104A DEFB104B DEFB105A DEFB106A DEFB109B DEFB114 DEFB130A DEFB132 DEFB4B DGCR6L DHFR DHRS4L2 DIXDC1 DMRTC1B DPY19L2 DRD5 DSG3 DUSP22 DUSP7 DYNC1I2 E2F6 EBF1 ECHDC3 EIF1AY EIF3A EIF3CL ELN EOLA1 EOLA2 ERCC5 ESPN F8A2 F8A3 FAM153A FAM156A FAM228A FAM25G FAM3C FAM90A14 FAM90A22 FANK1 FBXO25 FCGR1A FCGR2B FCGR2C FCGR3A FCGR3B FGF7 FKBP6 FKBP9 FMNL1 FMO2 FOXD4 FOXD4L4 FOXD4L5 FOXP2 FOXS1 FRMPD2 FUT8 FXYD2 FZD8 GADD45G GAGE1 GAGE10 GAGE12E GAGE2A GALNT10 GALT GBX2 GGTLC2 GH2 GKAP1 GLG1 GLI2 GLRA1 GLUD2 GNB5 GOLGA6L10 GOLGA8A GOLGA8B GOLGA8F GOLGA8G GPHRA GPR33 GPR39 GPR42 GPRIN2 GRAP GRAPL GRIN2C GRIN3A GSTT2B GTF2H2 GTF2H2C GTF2I GTF2IRD2 GTF3C2 GTF3C5 GYPA GYPB GYPC GYPE GZMA H2AC19 H2BC18 H3C14 H3C15 H4C14 H4C15 HAND1 HERC2 HGS HIC2 HR HRH1 HTR3E HYDIN ICAM1 IFNL1 IL26 IL9R JAM3 KANK1 KANSL1 KCTD5 KIAA0319L KIF18A KIF26B KIR3DL1 KIRREL1 KITLG KLHL24 KMT2C KNL1 KRT16 KRT17 KRTAP5-6 LCT LEPR LGALS9B LILRB3 LMAN1L LOC102724197 LRPAP1 LRRC37A LRRC37A3 LRRC58 LYPD1 MAGEA3 MAL2 MALL MAOA MAPT MCPH1 MEP1A MICA MMP23B MPPE1 MRC1 MRGPRG MSI2 MST1 MUC19 MUC20 MYEOV MYLK2 MYO7B NAIP NANOGP8 NARF NAT1 NBEA NBPF1 NBPF10 NBPF12 NBPF14 NBPF15 NBPF3 NBPF8 NCF1 NCKAP5 NEK2 NEMF NHERF4 NLGN4X NLN NOMO3 NPAS3 NPIPA1 NPIPB11 NPIPB3 NPIPB9 NR1H2 NRXN3 NSF NSUN5 NUDT4 NUTM2A NUTM2B NUTM2D OBSCN OCLN OCM OPHN1 OPN1MW OPRM1 OR10A2 OR10AC1 OR10J4 OR11H1 OR11H7 OR12D1 OR1S1 OR2A4 OR2A42 OR2A5 OR2A7 OR2T5 OR2T7 OR2W3 OR4A5 OR4C13 OR4C46 OR4F16 OR4F17 OR4F21 OR4F3 OR4F5 OR4K3 OR4L1 OR4M1 OR4M2 OR4N2 OR4N4 OR4Q3 OR52E2 OR52J3 OR5AL1 OR5B12 OR5L2 OR6B3 OR7D4 OR9Q1 OTOP1 OTUD7A OXGR1 PAIP1 PAK2 PARG PARP4 PBOV1 PCDH15 PCDHA2 PCDHA5 PCDHB10 PCDHB11 PCDHB12 PCDHB13 PCDHB14 PCDHB15 PCDHB6 PCLAF PDCD4 PDCD6 PDE4DIP PDGFD PDPR PGA5 PI4KA PKD1 PLEKHA3 PLEKHM1 PLGLB1 PMP2 POLR2J2 POM121 POMZP3 PON1 PPARG PPIP5K1 PPIP5K2 PPP1R12B PRAME PRAMEF25 PRDM2 PRIM2 PRKCB PRKCH PRKDC PRM2 PRR20B PTPN1 PTPN20 PVRIG RAB21 RAB3A RAB3B RAB3IP RAB6C RANBP2 RASA4 RB1CC1 RBM39 RFPL4A RGPD2 RGPD3 RGPD5 RGPD6 RGPD8 RGS6 RIBC2 RIIAD1 RIMBP3B RIMBP3C RNASE3 RNF123 ROCK1 RUMY1 RUMY2 RUMY3 RUMY4 SAP30L SCML4 SDHA SEC24C SEC24D SEMA5B SERF1A SERF1B SFTPA1 SFTPA2 SFXN2 SGF29 SH3PXD2A SIGLEC11 SLC12A5 SLC13A1 SLC29A4 SLC4A1 SLC4A1AP SLC6A13 SLC6A15 SLC6A4 SLC7A6 SLX1A SLX1B SMAD5 SMN1 SMN2 SNX29 SPACA5B SPAG11A SPAG5 SPANXA1 SPANXA2 SPANXB1 SPANXC SPANXD SPANXN1 SPANXN2 SPANXN3 SPANXN5 SPATA31A1 SPATA31A3 SPATA31A5 SPATA31A6 SPATA31A7 SPDYE1 SPDYE5 SPPL2B SPRY3 SRGAP2 SRGAP2B SRGAP2C SRP9 SSX1 SSX2B ST6GAL2 STAG3 STRA6 STRC SULT1A1 SULT1A4 SYT15 SYT2 TBC1D26 TBC1D2B TBC1D3 TBC1D8B TBX20 TCAF2 TCF15 TCF7L2 TDG TENM1 TENM3 TEX28 TFCP2L1 THOC3 TIGIT TLK2 TLN1 TMEM128 TMEM183A TMEM236 TMEM254 TMPRSS11E TNFRSF1B TNFRSF9 TOP6BL TP53TG3 TP53TG3C TP53TG3D TPD52L3 TPPP TPTE TPTE2 TRIM49C TRIM50 TRIM51 TRIM60 TRIM64 TRIM74 UBC USP10 UTP11 VAMP7 VCX2 VCX3A VCX3B VCY VIPR1 VN1R3 VNN2 WASHC1 WWOX XAGE1A XAGE1B ZDHHC11 ZDHHC11B ZFC3H1 ZFP36L1 ZMYND11 ZNF138 ZNF286A ZNF322 ZNF492 ZNF519 ZNF595 ZNF638 ZNF705B ZNF705G ZNF790 ZNF843 ZNF85 ZNF850 ZNG1A ZNG1B ZNG1E ZNG1F
Column: 12859_2019_2886_MOESM2_ESM.xlsx-HumanSpecific_Genes-Gene_Name
Caption: Additional file 2 (XLSX 140 KB)

Genes (569): ABCB10 ABCC12 ABCC6 ABCD4 ABHD17A ACTR3B ACVR1C ADARB1 ADGRF5 ADGRG1 AFF3 AGAP1 AGR3 AGT AHI1 AHRR ALOX5 AMY1A AMY1B AMY2A AMY2B ANAPC1 ANGPTL5 ANKRD30A ANKRD30BL ANKRD40CL ANXA8L1 APEH APOE APOL1 APPBP2 AQP12B AQP7 AR AREG ARHGAP11A ARHGAP15 ARHGAP42 ARHGEF35 ARHGEF5 ARL17A ASPM ATP9B BAZ2A BMPR1A BOLA2 BOLL BTNL2 C20orf203 C2orf78 CAPN1 CAPN10 CATSPER2 CBLIF CCDC127 CCDC74B CCKAR CCL18 CCL23 CCL4L2 CCT8L2 CCZ1B CD24 CD33 CD44 CD8B CD96 CDH12 CDK5RAP2 CELSR2 CEP170 CFAP251 CFAP99 CFC1 CFC1B CHRFAM7A CHRM3 CHRNA7 CLEC10A CLTCL1 CNTNAP2 COMMD4 COPS7B CORO1A CRHR1 CROCC CSAG1 CSAG2 CSH2 CSPG4 CT45A1 CT45A2 CT45A3 CTAGE15 CXorf49B CYP3A5 DDR2 DDX11 DDX54 DEFA1B DEFA3 DEFA4 DEFA5 DEFA6 DEFB103B DEFB104A DEFB104B DEFB105A DEFB106A DEFB109B DEFB114 DEFB130A DEFB130B DEFB132 DEFB4B DGCR6L DHRS4L2 DIXDC1 DMRTC1B DPY19L2 DRD5 DSG3 DUSP22 DUSP7 DYNC1I2 E2F6 EBF1 ECHDC3 EIF1AY EIF3A EIF3CL ELN EOLA1 EOLA2 ERCC5 ERI1 ESPN F8A3 FAM153A FAM156A FAM228A FAM25G FAM3C FAM86B1 FAM86B2 FANK1 FBXO25 FCGR1A FCGR2B FCGR3A FCGR3B FGF7 FKBP6 FKBP9 FMNL1 FMO2 FOXD4 FOXD4L4 FOXD4L5 FOXP2 FOXS1 FRG2B FRMPD2 FUT8 FXYD2 FZD8 GADD45G GAGE1 GAGE10 GAGE12E GAGE2A GALNT10 GALT GBX2 GGTLC2 GH2 GKAP1 GLG1 GLI2 GLRA1 GLUD2 GNB5 GOLGA6L10 GOLGA8A GOLGA8B GOLGA8F GOLGA8G GPHRA GPR33 GPR39 GPR42 GPRIN2 GRAP GRAPL GRIN2C GRIN3A GRM8 GSTT2B GTF2H2 GTF2H2C GTF2I GTF2IRD2 GTF3C2 GTF3C5 GYPA GYPB GYPC GYPE GZMA H2BC18 H3C14 H3C15 H4C14 H4C15 HAND1 HERC2 HGS HIC2 HR HRH1 HTR3E HYDIN ICAM1 IFNL1 IL26 IL9R JAM3 KANK1 KANSL1 KCTD5 KIAA0319L KIF18A KIF26B KIR3DL1 KIRREL1 KITLG KLHL24 KMT2C KNL1 KRT16 KRT17 KRTAP5-6 LCT LEPR LGALS9B LILRB3 LMAN1L LRPAP1 LRRC37A LRRC37A3 LRRC58 LYPD1 MAGEA3 MAL2 MALL MAOA MAPT MCPH1 MEP1A MICA MPPE1 MRC1 MRGPRG MSI2 MST1 MUC19 MUC20 MYEOV MYLK2 MYO7B NAIP NANOGP8 NARF NAT1 NBEA NBPF1 NBPF10 NBPF12 NBPF14 NBPF15 NBPF20 NBPF3 NCF1 NCKAP5 NEK2 NEMF NHERF4 NLGN4X NLN NOMO3 NPAS3 NPIPA1 NPIPB11 NPIPB9 NR1H2 NRXN3 NSF NSUN5 NUDT4 NUTM2A NUTM2B NUTM2D OBSCN OCLN OCM OPHN1 OPN1MW OPN1MW3 OPRM1 OR10A2 OR10J4 OR11H1 OR1S1 OR2A4 OR2A42 OR2A5 OR2A7 OR2T5 OR2T7 OR2W3 OR4A5 OR4C13 OR4C46 OR4F17 OR4F21 OR4F3 OR4F5 OR4K3 OR4L1 OR4M1 OR4M2 OR4M2B OR4N2 OR4N4 OR4Q3 OR52E2 OR52J3 OR5AL1 OR5B12 OR5L2 OR6B3 OR7D4 OR9Q1 OTOP1 OTUD7A OXGR1 PAIP1 PAK2 PARG PARP4 PBOV1 PCDH11X PCDH11Y PCDH15 PCDHA2 PCDHA5 PCDHB10 PCDHB11 PCDHB12 PCDHB13 PCDHB14 PCDHB15 PCDHB6 PCLAF PDCD4 PDCD6 PDE4DIP PDGFD PDPR PGA5 PI4KA PKD1 PLEKHA3 PLEKHM1 PLGLB1 PMP2 POLR2J2 POM121 POMZP3 PON1 PPARG PPIP5K1 PPIP5K2 PPP1R12B PRAME PRAMEF26 PRAMEF9 PRDM2 PRIM2 PRKCB PRKCH PRKDC PRM2 PRR20B PTPN1 PTPN20 PVRIG RAB21 RAB3A RAB3B RAB3IP RAB6C RANBP2 RASA4 RB1CC1 RBM39 RBM8A RFPL4A RGPD2 RGPD3 RGPD5 RGPD6 RGPD8 RGS6 RIBC2 RIIAD1 RIMBP3B RIMBP3C RNASE3 RNF123 ROCK1 RUMY1 RUMY2 RUMY3 RUMY4 SAP30L SCG2 SCML4 SDHA SEC24C SEC24D SEMA5B SEPTIN7 SERF1A SERF1B SFTPA1 SFTPA2 SFXN2 SGF29 SH3PXD2A SIGLEC11 SLC12A5 SLC13A1 SLC29A4 SLC4A1 SLC4A1AP SLC6A13 SLC6A15 SLC6A4 SLC7A6 SLX1A SLX1B SMAD5 SMN1 SMN2 SNX29 SPACA5B SPAG11A SPAG5 SPANXA1 SPANXA2 SPANXB1 SPANXC SPANXD SPANXN1 SPANXN2 SPANXN3 SPANXN5 SPATA31A1 SPATA31A3 SPATA31A5 SPATA31A6 SPATA31A7 SPDYE1 SPDYE5 SPPL2B SPRY3 SRGAP2 SRGAP2B SRGAP2C SRP9 SSX1 SSX2B ST6GAL2 STAG3 STRA6 STRC SULT1A1 SYT15 SYT15B SYT2 TBC1D26 TBC1D2B TBC1D3 TBC1D8B TBX20 TCAF2 TCF15 TCF7L2 TDG TENM1 TENM3 TEX28 TFCP2L1 THOC3 TIGIT TLK2 TLN1 TMEM128 TMEM183A TMEM236 TMEM254 TMPRSS11E TNFRSF1B TNFRSF9 TOP6BL TP53TG3 TP53TG3C TP53TG3D TP53TG3F TPD52L3 TPPP TPTE TPTE2 TRIM49C TRIM50 TRIM51 TRIM60 TRIM64 TRIM74 TUBB8B UBC USP10 UTP11 VAMP7 VCX2 VCX3A VCX3B VCY VIPR1 VNN2 WASHC1 WASHC2A WWOX XAGE1A XAGE1B ZDHHC11 ZDHHC11B ZFC3H1 ZFP36L1 ZMYND11 ZNF138 ZNF286A ZNF322 ZNF492 ZNF519 ZNF595 ZNF638 ZNF705B ZNF705G ZNF790 ZNF843 ZNF85 ZNF850 ZNG1A ZNG1B ZNG1C ZNG1E ZNG1F
Column: 12859_2019_2886_MOESM2_ESM.xlsx-HumanSpecific_Genes-Ensembl_ID
Caption: Additional file 2 (XLSX 140 KB)

Paper: PMC6873653
